Gene lists read by software from the paper's tables and supplementary files (Rummagene). Names were converted to human gene symbols, whatever the organism studied; row order is not kept.

Genes (22): CKM CASQ1 SGCB UXT SNTA1 SNTB1 DNMT3A SLC6A8 AHCY RPS15A GATM DNMT1 SYPL2 SSPN SOD1 NQO1 GAMT NFKB1 NOS3 SOD2 ATP2A1 MTG1
Column: pone.0235481.s006.docx-0-Gene
Caption: Methyltransferase 3 alpha (DNMT3A) and Adenosylhomocysteinase (AHCY). Further information is available in supporting tables (S2–**S5**)  Sequencing results of genes using BLASTN from NCBI (http://www.ncbi.nlm.nih.gov) against nucleotide collection (nr / nt) with total score.(DOCX)  Click here for additional data file

Genes (19): GATM SGCB SYPL2 NFKB1 DNMT3A SLC6A8 DNMT1 SOD1 NQO1 SSPN SNTB1 AHCY SNTA1 CKM GAMT ATP2A1 SOD2 CASQ1 NOS3
Column: pone.0235481.s002.docx-0-1
Caption: [14]. RNA integrity number average was 7 ± 0.5. The following genes were selected (**S1 Table**)  Overall least mean squares values for expression of genes analyzed in Longissimus dorsi muscle of Angus-Simmental heifers from CTRL and RPM.(DOCX)  Click here for additional data file

Paper: PMC7332072
